Source: Rummagene, which extracts columns of genes from supplementary tables. Genes are given as human symbols even where the study used another organism, and not in the table's order.

Genes (10): CCN2, CLIC5, EGF, GRIN2A, NFATC1, PIK3R1, PPP3R2, SRC, TAOK1, TPM1
Column: 438_2022_Article_1904.nxml--MCC; 438_2022_Article_1904.nxml--DMNC; 438_2022_Article_1904.nxml--MNC; 438_2022_Article_1904.nxml--Degree; 438_2022_Article_1904.nxml--Bottleneck; and 2 more
Caption: Using cytohubba program, we could choose top ten hub genes among **3**  Top hub nodes calculated through topological Analysis methodSRCEGFCTGFNFATC1CLIC5PIK3R1GRIN2ATPM1PPP3R2TAOK1

Genes (356): AACS, ACSL4, ACTR1A, ADAM22, ADAMTS4, ADAMTS9, ADAMTSL1, ADCYAP1R1, AFF4, AGPS, AHCY, AHNAK, AJAP1, AKIRIN1, ALG10B, AMMECR1, ANGPT1, ANKRD44, ANOS1, API5, AQP3, ARL11, ARPC4-TTLL3, ASCC3, ASH1L, ASPNAT, ATF1, ATG12, ATXN3, BCLAF1, BEX4, BLOC1S4, BMPER, BMPR1B, BSN, BTAF1, C17orf107, C18orf21, C19orf53, CA5A, CACFD1, CACNA1I, CACNB3, CALD1, CALHM5, CALU, CASP8AP2, CASZ1, CBFA2T3, CCDC91, CCDC93, CCN2, CCN4, CCNJL, CD2AP, CDC23, CELF5, CHM, CHMP4C, CLIC5, CLN8, CLRN1, COL15A1, CREB5, CREBRF, CREM, CRIPTO, CRISPLD1, CRPPA, CRY2, CSRNP3, CTTNBP2, CXADR, DCC, DCLK1, DDHD1, DENND2C, DENR, DGKG, DNAH12, DNAL1, DRICH1, DSN1, DTX4, DYNLL2, DYNLT3, EGF, EGR3, EIF5AL1, ELK4, EML5, EMP2, ERICH3, EXTL3, FAM120C, FAM174B, FAM227A, FAM47E-STBD1, FASTKD2, FBXL18, FBXO9, FHIP2A, FHOD1, FKBP14, FKBP5, FLT1, GAB1, GAB2, GABPA, GABRA6, GARRE1, GET4, GIPC2, GLRA3, GPR55, GPR82, GRIK3, GRIN2A, GRM5, GSTM3, GTF2H5, HAL, HMGB2, HNF4A, HOGA1, HOMER1, HOOK3, HOXA7, HPCAL4, HTR5A, IFRD1, IGF2BP1, IKZF3, IL18R1, IL1RAP, IL21R, IL2RA, ILF3, IMPA1, INSIG2, IRS1, IRX2, IRX3, ITGA4, ITGAM, ITIH6, ITPRIP, ITPRIPL2, JAKMIP3, KATNIP, KCNJ3, KCNS1, KIAA1549L, KIF3C, KIT, KLF6, KLF7, KLF9, KLHL23, KLHL26, KPNA4, L1CAM, LAMP2, LEMD3, LILRB2, LONRF2, LRP8, LYPD6, LYSMD1, MALT1, MATN1, MBL2, MID1IP1, MOSMO, MSR1, MTF2, MYOZ3, NATD1, NCALD, NCOA7, NDFIP2, NET1, NEURL1B, NEXMIF, NFATC1, NLRP8, NOL4L, NOS1, NR2C2, NRDE2, NRF1, NUFIP2, NXPE3, OPN5, OR2L13, ORC4, OTULINL, PAM, PARG, PARVA, PCDH11Y, PCGF2, PCK1, PCNX1, PDCD6IP, PDE3A, PDIK1L, PDK4, PEAK1, PFKL, PHACTR2, PHC3, PHLDA1, PI15, PIK3R1, PIRT, PITPNB, PKNOX2, PKP1, PLA2G4A, PLAG1, PLCXD1, PLEKHG1, PODN, POU2F2, PPM1A, PPP1R12A, PPP3R2, PRC1, PRDM7, PRKCA, PRMT8, PRR27, PSME3, PTCH1, PWWP2A, PXT1, QKI, RABGAP1, RAI1, RALGAPB, RAPH1, RASSF6, RBM27, RBMS3, RBP3, REEP3, RELL1, RGS14, RIC8B, RPAIN, RTF1, RUBCNL, S1PR3, SCAMP5, SCARA5, SCN2A, SELENOT, SERPINF2, SFMBT2, SH3TC2, SIM1, SLC12A2, SLC16A7, SLC25A22, SLC35E3, SLC44A1, SLC4A8, SLC6A19, SLC7A11, SLF2, SLITRK4, SMC1A, SMCHD1, SNRK, SORT1, SPAG7, SPIN1, SPN, SPOPL, SRC, SRGAP3, SSH2, ST8SIA4, STAC, STAM, STARD8, STBD1, STIMATE, STK17B, STK36, STUM, SV2B, TAOK1, TEAD1, TECPR1, TENT5A, TESPA1, TFAM, TFEC, TGM4, TIMM10, TLL2, TM9SF3, TMEM135, TMEM192, TMEM196, TMPRSS13, TPM1, TRAPPC9, TSEN34, TSHZ2, TSPAN2, TSPAN33, TSPAN5, TTC31, TTLL3, TXNDC17, UBE2H, UCP3, UNC5B, UNK, USP53, UTP25, VAMP4, VENTX, VGLL2, WDR17, WDR3, WDR37, WDR5B, WDR72, WDR82, WDTC1, WIPI2, WNK1, WTIP, WWP2, ZBED4, ZBTB41, ZBTB43, ZC3H6, ZDHHC21, ZDHHC9, ZEB2, ZMYM2, ZNF146, ZNF175, ZNF248, ZNF264, ZNF280D, ZNF562, ZNF585B, ZNF618, ZNF99, ZXDC
Column: 438_2022_1904_MOESM4_ESM.xlsx-Sheet1-Unnamed_2
Caption: Supplementary file4 (XLSX 49 KB)

Paper: PMC9107959
